Paper: PMC2474453
Gene lists read by software from the paper's tables and supplementary files (Rummagene). Names were converted to human gene symbols, whatever the organism studied; row order is not kept.

Column: bhm213.nxml--ROI
Caption: numbers and percentages of electrodes in each region and electrophysiological category are listed in **Table 1**  Distribution of significant changes in power spectra related to memory load across all subjects in the 6 regions and 3 electrophysiological categoriesMLOCLFRFLTRT
Genes (5): LTF LTA THPO BGLAP POMT1
